Gene lists read by software from the paper's tables and supplementary files (Rummagene). Names were converted to human gene symbols, whatever the organism studied; row order is not kept.

Genes (83): ACOX1, ARRB2, ATP5MG, ATP6V1H, AUP1, B3GAT3, BAG5, BAIAP2, CALCOCO2, CCDC138, CDK4, CELF1, CKB, CLU, CNOT7, COIL, CTPS1, DECR2, DGKE, DLG3, DNAJC10, ELOC, FCF1, FOXRED1, GCDH, GEMIN6, GOPC, HTRA2, ITIH4, LEMD2, LSM12, MAGT1, MAIP1, MCU, MED26, MRPL22, MRPL28, MRPL41, MRPL48, MRPS25, MTMR1, NCBP2AS2, NEK2, PES1, PIMREG, POLR1C, POLR1G, PYCR2, RBFA, REEP4, RMDN3, RPL14, RPL38, RPLP2, RPS28, RRM1, SCO1, SEC63, SF3B6, SLBP, SLIRP, SNRPA, SNRPD3, SNU13, SPOUT1, SREK1, SRP14, STX8, TAF15, TAGLN2, TBL1XR1, TFAP4, TMED10, TOX4, TSNAX, TTC27, U2AF1, UBAP2, VDAC2, WDR82, XRCC4, ZC3H8, ZCCHC9
Column: mmc2.docx-22-EIF4E
Caption: The methods are further detailed in the **Supplemental Methods**  Supplemental Materials

Genes (83): AAAS, ANAPC4, APOBEC3D, APOBEC3G, ASAH1, C17orf75, CAPZA2, CDC42EP1, CDK13, CLUH, COPS4, COPS5, CP, DAPK3, DARS2, DDOST, DDX49, DES, DTWD2, ECD, ELAC2, EME1, EML4, ERCC2, ERO1B, ESRP2, FASTKD1, FKBP10, FMNL3, GDI2, GRAMD1A, GTF3C3, HPS3, HPS6, HS2ST1, HSPA4L, IFRD1, INTS2, INTS3, KALRN, KDM1A, LAP3, LARP7, LMNA, LRIG3, MAP4K3, MED16, MRM1, MRPL55, MRPS5, NDUFB4, NFKBIL1, NIPSNAP1, NUP62, PAF1, PARN, PCID2, PCSK6, PDLIM5, PHC2, PRR11, PRR5, PSMA3, PURG, PWP1, RBPMS, RPP38, RPS6KA4, RSRC1, RSRC2, SAV1, SLC25A15, SLC3A2, SMG8, ST7, SURF6, TELO2, TMCC1, TNPO1, TPI1, USP36, ZNF121, ZNF384
Column: mmc2.docx-23-PARS2
Caption: The methods are further detailed in the **Supplemental Methods**  Supplemental Materials

Genes (83): ABCB7, ABT1, ACAD8, ADGRL2, ANKRD28, ANLN, ARHGAP19, ARHGAP39, ARPC1A, ATP2B1, ATP6V1A, ATP9A, CCDC6, CDC16, CEP78, CEP95, CFAP97, CHAF1B, CHD1L, CNOT12, COG1, COQ5, CRISPLD1, CUL1, DDX51, DNAJC16, DRC4, DZIP1, EXPH5, EXT1, FASTK, FDFT1, GNAS, GPC4, GTF2F2, GTF2H1, HECTD1, HOMER2, HSPA13, IFIT5, INPP5K, KATNA1, KLC4, KLHDC4, KLHL7, LCLAT1, MAT2A, MCM3AP, MCM4, MCM9, METTL16, MORC2, MRPL2, MTBP, MTO1, NHSL1, NUP160, ORC2, P3H1, PBRM1, PDZD11, POLR3D, POP4, PRKAG1, RAB11FIP2, RALGAPA1, RNASEL, RNF2, SAPCD2, SCP2, SFXN2, SMARCAL1, TERF2, TMEM126A, USP30, VPS35L, WDR26, WDR75, ZC3H11B, ZNF574, ZNF668, ZNF71, ZNHIT6
Column: mmc2.docx-24-CEP43
Caption: The methods are further detailed in the **Supplemental Methods**  Supplemental Materials

Genes (83): AATF, ACTL6A, AIMP2, AP2S1, ARPC4, BOLA2B, C11orf98, CACYBP, CAPZA1, CHID1, CHSY1, CHTOP, CSRP2, CTU1, DAXX, DYNLL1, EGLN1, EIF5A, FAM89B, GEMIN2, GOLGA4, GUSB, H2AC17, HPRT1, HRNR, LSM4, MBNL1, MRPL30, MRPL46, MRPS12, MRPS14, MRPS24, MTCH2, NACA, NAGLU, NCAPD2, NDUFS3, NEFL, NOSIP, PABPN1, PAICS, PAK4, PBXIP1, PFN1, PGAM1, PHF2, POLR3F, PPIL1, PRDX3, PSMA5, PSMD9, PTDSS1, RALA, RANBP9, RBFOX2, RBM3, RBM34, RING1, RPA2, RPL32, RPS15, RPS21, RPS24, RPS27, RPS27L, SAP18, SATB2, SF3B5, SKP1, SLC30A9, SMARCC1, SNIP1, SNRPB, SNRPD1, SPRYD3, SZRD1, TTC3, URI1, USP43, VDAC3, WDR7, ZCCHC24, ZNF580
Column: mmc2.docx-25-COL14A1
Caption: The methods are further detailed in the **Supplemental Methods**  Supplemental Materials

Genes (83): ACTN4, ARMC6, ARMCX3, BRAT1, C19orf47, C2orf68, CDIPT, CDKAL1, CHEK1, CLK2, COPE, CPVL, CSNK2B, CTSZ, DBN1, DEPDC1, DERA, EED, EIF4B, EIPR1, ELOB, EXOSC9, FARS2, GEMIN8, GEN1, GNB1, GRB2, GTF2H2C_2, H2BC11, H2BC12, HOXA10, IFT20, KIN, KPNA3, LIPA, LRRC41, MBD2, MCAT, MED15, MKRN1, MKRN2, MRPL38, MRPS31, NAF1, NCDN, NDUFB10, NELFB, NME2, NSA2, NUDC, NUP50, PAFAH1B1, PAWR, PDIA6, POGLUT1, POLR2H, PRKCI, PRPS1, PTRH2, RAB13, RAB18, RBIS, RBM24, RPUSD3, SCAMP3, SLC35B2, SMNDC1, SOX2, TFCP2, TIMM21, TMED2, TMED5, TMEM33, TOP1MT, UXS1, VRK2, VRK3, WRAP53, ZBTB21, ZCCHC4, ZNF48, ZNF581, ZNG1F
Column: mmc2.docx-26-LIN7C
Caption: The methods are further detailed in the **Supplemental Methods**  Supplemental Materials

Genes (83): ACOT7, ACOT8, ADARB1, AP1M1, ASNS, BBX, CALR, CIRSR, CRTC2, DCTN2, DDX10, DIPK2A, DNASE2, DVL3, EEFSEC, EPB41L5, GLG1, GLT8D1, HMGA2, HMGB1, HOMER3, HOXD4, IFT80, IGF1R, IKBKG, ISY1, JADE3, JAK1, JAKMIP2, KIZ, KRT72, LRCH1, LRRFIP2, MAGED1, MAPK1, MED22, MED27, MLF2, MLLT1, MRPL21, MRPL45, MRPS2, MUS81, NDUFAF4, NELFA, NEU1, NME7, NSMCE3, ORC3, OXA1L, PDK1, PIK3R1, PIK3R3, PLD1, PLD3, POLD3, PPIE, PRORP, PSMA6, PSMD11, RAMAC, RAVER1, RNMT, RPAP3, SEC24C, SESN1, SKIC8, SMARCC2, SNRNP35, STEEP1, SUPV3L1, TEDC2, TET3, THEM6, TTC21B, TXNDC5, VAC14, WAPL, XPC, ZMAT5, ZNF219, ZNF622, ZNF850
Column: mmc2.docx-27-EZR
Caption: The methods are further detailed in the **Supplemental Methods**  Supplemental Materials

Genes (83): ALG1, ARFGEF2, ARHGAP23, ARMC8, ATP6V1B2, BMP7, BZW1, CBX4, CENPU, CEP20, CLPX, CNOT6L, COG6, DIAPH3, DIS3, DNA2, EMC1, ESCO2, EXOSC5, FKBP4, GIT2, GLB1, GMPS, GPBP1, GRAMD4, GRK6, HBA2, HEATR1, HOXB4, HSPBP1, IFRD2, INTS14, IPO8, KRAS, LACTB2, LZTR1, MAEA, MED10, MFGE8, MLLT3, MPHOSPH10, MRPL13, MRPL43, NOL10, NSD3, NSUN3, NUMBL, NUP98, ORC5, PARL, PCBP3, PPIH, PPP2R5C, PSMB4, PSMD7, RAB5C, RAP1A, RCC1, RHOT1, RHOT2, RPAP1, SCO2, SCPEP1, SEC62, SESN2, SHTN1, SLC25A25, SNX2, SNX33, SRSF12, SUGP1, TAF5L, TMEM43, TRIM32, TROAP, UMPS, UTP3, WDR1, XIAP, YWHAH, ZC3H3, ZW10, ZWILCH
Column: mmc2.docx-28-CEP72
Caption: The methods are further detailed in the **Supplemental Methods**  Supplemental Materials

Genes (81): ARF4, ARL1, ARPC3, ARPC5, BRCA1, CALCOCO1, CARM1, CISD3, CPE, CRIPT, CSNK1G2, CYC1, DTL, DTNB, EEF1B2, EIF2B5, EIF3K, ERH, ERO1A, EXOSC1, EXOSC6, FBLL1, FBXW11, FIZ1, FUCA1, GSTK1, H2AZ1, HAUS7, HM13, HSBP1, ICE1, INVS, ITCH, KDM4B, KIF18B, LSM2, LSM3, MBNL3, MCRIP2, MEPCE, MPHOSPH6, MRPL33, MRPL34, NAA10, NAP1L4, NAV2, NDUFS7, NELFCD, NOP10, NPRL3, NTHL1, NUP54, PARG, PDCD2, PIP4P1, POLR2E, PRKRIP1, PTPMT1, REPIN1, RPL11, RPL35A, RPL37A, RPS19BP1, RPS26, SCD, SLC25A17, SLC25A21, SLC25A23, SRP9, TALDO1, TDRKH, TERF1, TMCO1, TRAF2, TRAM1, TRIR, TRMT61A, TRUB1, USP15, VPS50, ZRANB3
Column: mmc2.docx-29-GMPPB
Caption: The methods are further detailed in the **Supplemental Methods**  Supplemental Materials

Genes (83): ADAMTS1, AKAP10, ALDH16A1, ALDOC, ARGLU1, ARPC5L, B4GALT4, BACC1, CBLL1, CBY1, CETN2, CHPF, CLP1, CNOT11, COCH, COMMD3, DAZAP1, DERL1, ESYT1, FAF2, FLNB, FOXK2, GADD45GIP1, GAR1, GMPPA, GOSR1, GOT2, GTF2H4, HABP4, HOXB9, HP, KDM2B, KLF13, KRR1, LTA4H, MED30, MRPL10, MRPS11, MSL1, MTFR1L, NAA35, NDUFA7, NOL7, PCNP, PDCD2L, PIGK, POLE2, PPT1, PRCP, PRKAR1A, PSMA1, PSMA2, PSMA4, PUS1, R3HCC1, RBPJ, RNF10, RPL3L, RPP30, RPS29, RUSC1, SAP30BP, SELENOH, SENP3, SETD9, SKA3, SLC25A22, SNX18, SRM, THOP1, TOMM20, TPP1, TRMU, TSEN34, TSN, TVP23B, UBA1, UNKL, USP40, UTP23, ZNF207, ZNF512B, ZNF691
Column: mmc2.docx-30-UIMC1
Caption: The methods are further detailed in the **Supplemental Methods**  Supplemental Materials

Genes (83): ABI1, ALDH7A1, ARPC1B, BAIAP2L1, BMP2K, C2CD3, CBX6, CCDC112, CCDC124, CCNK, CCT6B, CELF2, COMMD4, CORO1C, COX15, DCUN1D5, DHX35, DIPK1B, DPY19L1, DSC3, DYNC1LI1, FAF1, FAR2, FBXO45, FEM1B, FHIP2A, FLNC, GBA1, GCFC2, GMDS, GNB1L, GPATCH11, GPC3, HIRIP3, HMGB2, HSPB1, IFT22, IGF2R, KLHL12, KNL1, LMF2, LRWD1, MAN2A1, MCRS1, MED20, MRPL20, MRPS28, MYG1, NID2, NMT1, NR3C1, NSMCE4A, OTUD3, PBDC1, PDF, PDK3, PFAS, PPP2R2D, PPP2R5D, PRDX6, PRPF38A, PSMA7, PUM3, RAB7A, RANBP1, RBM23, RBM7, RBMS1, SLC1A5, SLC25A16, SNX8, SP2, SPCS3, SQOR, TCHP, TLE3, TNFAIP3, TOMM70, TRAF4, TRIM9, YES1, ZNF22, ZNF329
Column: mmc2.docx-31-ATP1B3
Caption: The methods are further detailed in the **Supplemental Methods**  Supplemental Materials

Genes (83): ADSS2, ARHGEF6, ARID1A, BAP1, BSG, BTBD2, CAPN15, CCDC8, CCSER2, CD109, CDC42, CEBPZ, CEMIP2, COG3, COG4, CUL4B, CYTH1, DCTN4, DGKZ, DNAJB1, DOP1A, DUS1L, DVL2, EDRF1, EFHD2, ELL, EMILIN3, EP400, FKBP3, G6PD, GALC, GALNT3, GOLIM4, GPX8, IDH1, IMPDH1, LDB1, LETM1, LIMK2, LSM10, LYRM4, MAP3K4, MAPRE2, MRPL58, MTFR1, NDUFV1, NEK7, NKX2-5, P4HA1, PDCD6, PHRF1, PPIL2, PPWD1, PRKD2, PSMD14, PSMD4, RALGAPB, RANBP10, RBFOX3, RCL1, RMND1, SERAC1, SLC25A33, SLC27A2, SMARCE1, SPTLC1, SUMF2, TENT4B, THADA, TIMMDC1, TRIM65, TTLL5, TWF1, UCK2, UPF3A, UTP4, VANGL1, VARS2, ZBED3, ZBTB34, ZNF239, ZNF451, ZNF512
Column: mmc2.docx-32-EML3
Caption: The methods are further detailed in the **Supplemental Methods**  Supplemental Materials

Genes (82): ACBD3, AGPAT4, AIP, ALMS1, ANAPC5, AP3M1, ARMCX5, ATG2B, ATP5MF, B4GALT7, BANF1, C1QBP, C2CD2, C2CD5, CHTF18, CKAP2L, CNOT6, CSRP1, CTSA, DCAF8, DCLRE1A, DONSON, DSG2, DYNLRB2, EXOSC3, FASTKD3, FBXO28, FHL1, GPHRA, GPN1, H1-0, H3C12, INF2, LLGL2, LLPH, LSM6, MAN1A2, MGST3, MRPL39, MRPL57, MYBL2, MYL1, NHP2, NR2F2, PFN2, PIGU, PLD2, PNISR, POP7, PRKAB2, PRKCSH, PRSS1, RAB10, RAD17, RBM41, RNASET2, RPA3, SEMA3C, SETD1A, SGSH, SLC39A7, SNRPE, SRP54, STAT1, STK26, TIMM29, TOPORS, TRAP1, TRIM41, TRMT61B, TRUB2, TUBA4B, TXN, UBAC2, USP24, VPS33A, WDR25, WWC3, YIPF5, ZMYM1, ZNF277, ZNF460
Column: mmc2.docx-33-SORT1
Caption: The methods are further detailed in the **Supplemental Methods**  Supplemental Materials

Genes (81): ACAA1, ACO2, ANGEL1, APRT, AURKAIP1, BCCIP, BRD9, C1orf122, CEPT1, CFAP20, CHCHD3, CINP, CISD1, CLIC1, CLPTM1L, COMMD1, COXFA4, DNTTIP1, EEF1E1, EXOC6B, EXOSC7, EXOSC8, FARP2, FTSJ1, HBB, HLA-C, ICMT, ILK, ISG20L2, KDM1B, LAMTOR1, LANCL1, LASP1, MGST1, MRPL49, MRPL50, MRPL54, MRPS16, MRPS17, MRPS21, MRPS35, MZT2A, MZT2B, NBR1, NDUFS8, NET1, NISCH, NKIRAS2, NUP43, PEX11B, PFDN2, PJA2, PPP1R12B, PRDX5, PREB, PTRH1, RAB35, RALYL, RBMS2, RITA1, RNF138, SCAF4, SDCBP, SEC61B, SHKBP1, SLC2A1, SNRNP48, SSR1, SURF4, SYF2, TIMM23, TMED9, TMEM160, TMEM165, TMEM177, TOMM22, TOMM40, USP11, WDR83, YY1, ZNF593
Column: mmc2.docx-34-PPP2CB
Caption: The methods are further detailed in the **Supplemental Methods**  Supplemental Materials

Genes (82): ACP1, ARF5, BDH2, BLTP3A, CBX2, CCN1, CEP57L1, CETN3, COL18A1, CTSC, DDRGK1, DYNLT1, ESRRB, ETF1, FAM76A, FAM76B, FECH, FOXC1, GARS1, GLO1, GPKOW, GXYLT1, HSD17B10, HSD17B8, L2HGDH, MARCHF7, MBOAT7, MED17, MICU2, MIMS1, MRPL1, MRPL37, MT-CO2, MTG1, N4BP3, NAGA, NDUFA11, NDUFA12, NDUFA5, NDUFV2, NIP7, NUDT19, OGFOD3, OTUD6B, PARP9, PET100, PGD, PGLS, POLR2C, PPP1R35, PTPRU, PYCR3, RAB34, RAD21, RNF41, RPL22L1, RTCA, SAR1B, SEPTIN11, SEPTIN7, SH3GL1, SP9, STX10, STX18, SUMO1, TIMP1, TIMP3, TOR1A, UBA5, UBE2V1, UBP1, UBQLN2, USP14, USP21, UXT, VPS13C, WBP4, WDR45, WDR55, XRCC3, ZBTB11, ZNHIT2
Column: mmc2.docx-35-API5
Caption: The methods are further detailed in the **Supplemental Methods**  Supplemental Materials

Genes (83): ACOX3, ADSS1, AGTPBP1, AHSA1, APTX, ASL, ATAT1, ATP2C1, CARD10, CCNG1, CDK2, CENPQ, CREB1, DCTPP1, DGAT1, ECHDC1, EIF2D, EIF6, EPN2, EXTL2, FAM50B, FASTKD4, FBXW8, FOXG1, GNPTG, GPAT3, GPAT4, HMBOX1, HSDL1, IKBIP, ILKAP, INIP, IWS1, KAT2A, KMT2D, LGMN, LPCAT4, MCPH1, MED8, MFAP1, MICAL3, MRPL19, MRPL23, MRPL44, MRPS10, NAA15, NAT14, NBAS, NCAPG, NCSTN, NLRX1, PIN1, PM20D2, PPT2, PRR3, PSME2, PTPN2, RAB15, RIMS2, RIOK3, RNF31, RPP25L, SNX27, SP110, STK11IP, SUPT3H, SYDE1, TADA2B, THAP11, THAP3, THAP4, TM9SF1, TMEM70, TPGS1, TSPYL2, TUBE1, UBE2M, UBE2N, UBE3A, UBXN1, USP42, VPS16, ZNF501
Column: mmc2.docx-36-KLF3
Caption: The methods are further detailed in the **Supplemental Methods**  Supplemental Materials

Genes (83): ACAD10, AGPAT2, ASF1A, BAZ1B, CA11, CACHD1, CBR4, CCDC106, CCDC125, CDH2, DCD, DHCR7, DLGAP5, DMAC2, EP300, ERF, ETFB, FBXO5, GALK1, GIGYF1, GLIPR2, GPATCH2L, HDHD5, HOXC4, IRS2, LARP6, LIPE, LPGAT1, MRPL18, MTX3, NAGK, NARS1, NDUFAF3, NDUFS5, NLE1, NMT2, NOMO3, NOVA2, NR1D2, OTUB1, PEX2, PHETA1, PLS1, PMPCB, POLR1D, PPP2R5E, PPP6R1, PPP6R3, PTER, PTPRD, PYGL, RABL3, RPP40, SALL4, SAMD11, SEMA3E, SERPINE2, SORL1, SREK1IP1, SULF1, TAF1C, TDP1, TENT2, TES, THSD4, TOR1AIP1, TP53BP2, TP53RK, TRAF3, TRIM4, TRPS1, TSPYL1, TTC31, TTI1, VPS4A, WNT5A, YIF1A, YIF1B, ZIC2, ZNF146, ZNF358, ZNF592, ZNF773
Column: mmc2.docx-37-APOBEC3C
Caption: The methods are further detailed in the **Supplemental Methods**  Supplemental Materials

Genes (83): AKR1B1, ATAD2, ATP5PB, B4GAT1, CAND2, CDC37, CLIP1, CLK4, COMMD9, COQ8A, COX6C, CRACR2A, CSK, DAAM1, DCAF4, DLC1, DNAJC14, EMG1, FADS1, FANCM, GALNT1, GID8, GNAI2, GNL1, GOLM1, GPD2, HDAC3, HMCES, HOXC6, HSD17B11, KHNYN, L3MBTL2, LIAT1, LMAN2L, LRP6, MAD2L1, MED6, MET, MPHOSPH8, MTHFSD, NBPF19, OCIAD1, OLA1, PAAF1, PEX3, PHF14, PLD6, PMF1, PNRC1, POLR3C, POMGNT1, PPP1R7, PPP6C, PPRC1, PREP, PSMB2, PSMB6, RAB3GAP2, RDH13, RHBDF2, RPL37, RRAGB, RSAD1, SCML1, SLC12A2, SMG9, SPC25, STX17, TAF9B, TIMM13, TK1, TMLHE, TOR1B, TRAF7, TSG101, UNC119B, WDR70, XYLT2, ZEB2, ZNF136, ZNF594, ZNF608, ZNF696
Column: mmc2.docx-38-ABHD12
Caption: The methods are further detailed in the **Supplemental Methods**  Supplemental Materials

Genes (83): ADM, AGPAT5, ALG5, ANAPC10, AP4S1, ATP1B1, ATP5F1D, ATP5ME, ATP5MK, BAG3, BLVRA, BTF3, C10orf67, C19orf53, C1orf174, CDKN2C, CLN6, CSTB, DDA1, DSG1, DYNLT2B, ENO2, ENY2, FAM133B, FAM204A, GATAD1, GCLM, HMGN3, HMGN4, IGFBP3, IGLL5, INO80B, JUN, KLF16, LSM1, MAN1A1, MDH1, MEAF6, MED28, MLH1, MRPS18A, MT-ATP6, MT-CO3, NAA40, NOTCH2, NPM3, OSTC, OXCT1, PGS1, PITX3, PLPP6, PSAT1, PTBP2, PTK7, RBM20, RER1, RPL39, SCAMP4, SDF2L1, SDHA, SEC22B, SF3B4, SIRT7, SLC1A3, SLC39A14, SMAD9, SNRPC, SUMO3, SURF2, TIMM17B, TMEM101, TMEM161A, TPST1, TRABD, TRNAU1AP, TXNDC16, UQCRQ, USP8, VPS28, ZCCHC10, ZFP36L1, ZNF771, ZNF829
Column: mmc2.docx-39-UQCR10
Caption: The methods are further detailed in the **Supplemental Methods**  Supplemental Materials

Genes (82): ABHD16A, ABL1, AMPD2, AP3S1, APEX1, ARHGDIA, ARRDC1, ASB3, ATP6V1G1, BAG1, BAG4, BRI3BP, C12orf57, CCDC80, CDC26, CDX2, COPS7A, COX7A2, CUL2, DGCR6, DPY30, DSTN, EBP, ECM1, ENO3, ERICH1, FANCE, FBXO9, FIBP, FRA10AC1, GCAT, GNA12, GPS2, GSTP1, HRH4, KATNAL2, MICOS13, MND1, MRGBP, MRPL32, MRPL36, MRPL53, MRPS6, MT-ATP8, NACC1, NUCB1, P3H3, PCNA, PCYT1A, PDGFC, PEX10, PIGW, PNKD, POMT1, PPM1L, PRSS23, PTGR3, RPLP1, RSL24D1, RTKN, SEC23IP, SLC25A32, SNAP47, SNX3, SOX12, SOX21, SPDL1, STX7, TAMM41, TM9SF2, TMEM109, TMEM120B, TMEM214, TMEM9, TMEM97, TPST2, TRAPPC3, TSR3, ZFPL1, ZNF70, ZNF706, ZSWIM9
Column: mmc2.docx-40-IMP3
Caption: The methods are further detailed in the **Supplemental Methods**  Supplemental Materials

Genes (83): ABCF3, ACBD5, AGPAT1, AKT3, ALDH2, ARHGAP8, BCL7A, BECN1, BEND7, BUD23, C9orf85, CARS1, CASKIN2, CCNL2, CDK5, CDS2, CENPP, CLTB, CMTR2, CTSV, CXXC1, CYLD, DCAKD, DCLK1, DIAPH1, EDEM2, ETFA, ETV6, FAM184B, FH, GOSR2, HDGF, HSPA14, IFFO1, INO80, ISYNA1, KMT2C, KRT37, LYN, MANEA, METAP1, MISO1, MPV17L2, NUP35, ORC4, PALS2, PLEKHA1, POLR2L, PPP1R15B, PRAF2, PRDM12, PROSER3, PSMB3, PSME1, RAB33B, RNPEP, RPL39L, SDHB, SEC61G, SHB, SHMT1, SIL1, SLC25A26, SOAT1, SPHK2, SS18L2, TBP, TIMM8A, TMEM126B, TRIM61, TRPM4, TTC9, UBE2G2, UQCC5, VPS37B, WDR5, XTBD1, YBEY, ZBTB1, ZNF275, ZNF740, ZNF770, ZSCAN21
Column: mmc2.docx-41-GON4L
Caption: The methods are further detailed in the **Supplemental Methods**  Supplemental Materials

Genes (83): ACO1, ACY1, ADAM22, ALDH9A1, ANAPC16, ARF6, ASXL3, AVEN, BABAM1, C1R, CAP1, CCNB1, CLASRP, CNGA2, COL26A1, CPNE1, CRIP2, CSGALNACT2, CSTA, CWF19L1, DNAJB9, EFNA5, ELOVL5, EPHA6, FBXO30, FUT4, GTPBP3, HMGB3, IRGQ, ITIH3, JMJD1C, JPT2, KIFBP, LEO1, LIPT1, LRIG1, MAP2K5, MED11, MEMO1, MPP1, MRM2, MTAP, MYO3B, MZT1, NAA30, PARD3B, PCYT2, PECR, PEX12, PLEKHM3, POLR1F, POLR2G, PSMG1, PTMS, RAB22A, RABGGTB, RCOR1, REEP3, RMI2, SCNM1, SEC24A, SGF29, SIGMAR1, SLC27A1, SSBP2, SSR2, SSR3, SUPT7L, THAP7, TMX1, TOB2, TOR2A, TRIM45, UQCRFS1, UST, VAMP7, WDR87, XXYLT1, ZBTB7A, ZNF35, ZNF483, ZNF589, ZNF614
Column: mmc2.docx-42-UBE4B
Caption: The methods are further detailed in the **Supplemental Methods**  Supplemental Materials

Genes (39): AKR1A1, ALG6, ARL6IP5, BET1, CNDP2, CTSL, DAPK1, DNLZ, ERI1, ERP44, ETV3, FAM117B, FANCG, FOXO3, FRMD6, HECTD3, KAT8, KPNA7, PBK, PDXK, POLE4, POLR2J, PPIC, PTPN1, RAB28, RHBDD2, SARNP, SIN3A, SINHCAF, SNX5, SPTA1, STEAP3, STOX2, TMX3, TRAPPC8, TRIM7, TRIP6, TUSC3, USP48
Column: mmc2.docx-43-BRAP
Caption: The methods are further detailed in the **Supplemental Methods**  Supplemental Materials

Paper: PMC10635891 (part 2 of 2)
